Paper: PMC8499518
Source: Rummagene, which extracts columns of genes from supplementary tables. Genes are given as human symbols even where the study used another organism, and not in the table's order.

Column: 12931_2021_1852_MOESM1_ESM.docx-0-Epitope
Caption: Supernatants were diluted **1**  Additional file 1: Table S1. Detailed information on flow cytometric antibodies used for cell sorting of ILC2s. Table S2. Calculated agonist EC70 values for PGD2 and seven selected PGD2 metabolites. Table S3. Characteristics of study subjects. All subjects had a history of allergic asthma since at least 12 months. BMI had to be between 19 to 32 kg/ m2. Figure S1. Eosinophil shape change induced by PGD2, DK-PGD2, ∆12-PGD2, 15-deoxy-∆12,14-PGD2, PGJ2, 9a,11b-PGF2, ∆12-PGJ2 and 15-deoxy-∆12,14-PGJ2. Granulocytes were isolated from whole blood of asthmatic patients and were incubated with increasing concentrations of metabolites, n=3, 9α,11β-PGF2: n=2. The mean fluorescence values of the forward scatter were determined by flow cytometry and the percentage of shape change above basal was calculated. Values are given as mean ± SD. Figure S2. Concentration of IL-5 cytokine secretion of ILC2s in the presence of ascending concentrations of PGD2 and selected metabolites, n=3. Values are given for three different subjects (circle, square and triangle). Figure S3. Concentration of IL-13 cytokine secretion of ILC2s in the presence of ascending concentrations of PGD2 and selected metabolites, n=3. Values are given for three different subjects (circle, square and triangle)
Genes (10): CD14, CD19, CD34, CD4, CD8A, IL3RA, IL7R, NCAM1, PTGDR2, PTPRC
